Paper: PMC12407461
Gene lists read by software from the paper's tables and supplementary files (Rummagene). Names were converted to human gene symbols, whatever the organism studied; row order is not kept.

Column: ppat.1013441.s008.xlsx-SARS-CoV-2-id; ppat.1013441.s008.xlsx-HCoV-OC43-id; ppat.1013441.s008.xlsx-HCoV-229E-id; ppat.1013441.s008.xlsx-PEDV-id; ppat.1013441.s009.xlsx-Focused_GPI-APs_sublibrary-Gene_ID
Genes (191): CD24, MMP17, EFNA4, CPM, LY6D, MTF1, RAET1E, VWA7, LY6G6C, SUSD1, LYPD2, UMOD, CEACAM5, CEACAM8, ERVV-1, LYPD6, LY6G6D, VSTM2B, C6orf120, HYAL2, NEGR1, CD160, C1orf54, CNTN2, EFNA2, CHRNA1, GFRA1, PRSS21, DNASE1L1, UPK2, ART1, HLA-DQB1, XPNPEP2, NTNG1, OTOA, CD109, THY1, CD52, LSAMP, CEACAM6, DPEP2, HTR3C, GPC6, SLC39A7, TEX101, GYPE, TECTB, KIR2DS5, CD180, CA4, PRSS8, FOLR2, PRND, VNN2, GPC2, EFEMP1, GABRR3, RGMB, PRSS50, RECK, MMP14, TREM1, ULBP2, MLEC, HTR3A, DPEP1, GFRA3, LY6K, ERFE, KREMEN2, CNTN4, TRABD2B, CNTN3, OMG, MSLN, GABRE, ALPG, ART3, ENPP7, LY6L, RAET1L, PRSS55, CD1A, LY6H, IGSF21, CD55, GPC3, IL11, CNTN1, MDGA2, CACNA2D1, RTN4R, TMEM81, C1QTNF12, EFNA5, APCDD1, CD200R1L, APCDD1L, CD68, ULBP1, CNTFR, CD59, SPACA4, CES5A, PI16, PRNP, CLCA4, TRABD2A, HTR3E, RTN4RL1, SPRN, SIRPG, ALPI, STRC, GP2, CD300E, CACNA2D3, GABRG2, MDGA1, OPCML, LYPD1, HJV, CPO, GABRP, EFEMP2, IER3IP1, LTA, PRSS38, PRSS41, EFNA3, MOXD1, RGMA, ENPP6, NRN1, PLAUR, TNFRSF10C, NRN1L, GFRA2, ALPL, LYPD5, CNTN5, CDH13, DPEP3, IZUMO1R, GPC1, KERA, PLET1, TCTN3, NTM, GLIPR1L1, CD48, PRSS36, GABRG1, TMPRSS12, SEMA7A, GPC5, VSTM2A, GPIHBP1, ULBP3, GABRG3, SNORC, ISLR, FRRS1, GABRB3, LYPD8, GPC4, LYPD3, SMPDL3B, MOSMO, NTNG2, FOLR1, LYPD4, EFNA1, NT5E, GAS1, CEACAM7, LYNX1, GLRB, TREH, CD177, MMP25, ALPP, VNN1, CNTN6, GFRA4, GABRB1, SMIM9, IGLON5, LY6E, RTN4RL2, BST1

Column: ppat.1013441.s010.xlsx-Fig_6D-Unnamed_1; ppat.1013441.s010.xlsx-Fig_6E-Unnamed_1; ppat.1013441.s010.xlsx-Fig_6F-Unnamed_1; ppat.1013441.s010.xlsx-Fig_6G-Unnamed_1
Genes (11): IER3IP1, MMP14, OMG, CEACAM8, CEACAM6, SLC39A7, EFEMP2, FOLR1, LYPD2, LY6E, ENPP7

Column: ppat.1013441.s010.xlsx-Suppl_Fig_1B-Unnamed_1
Genes (50): DOLPP1, CSNK2A1, PF4V1, USP20, LY6E, IRX2, MED12, PIGO, DIABLO, CCDC121, HSFX1, INSL3, TAF6L, MOSPD2, STT3A, EIF2AK3, GNAT2, ACSL1, LUZP2, F8A1, CCS, TSC2, PRKCSH, MIB1, CBFB, OST4, TTC14, FAM3C, DNAJB11, DPM1, GPAA1, TSC1, PTEN, HS6ST1, TAS2R1, PIGA, INPP5E, PIGV, OSTC, KEAP1, ALG5, ST3GAL4, PPP4R2, AKAP14, ZNF79, PDIA6, GCNT1, ARVCF, ETS2, P4HB
